Paper: PMC7616679
Source: Rummagene, which extracts columns of genes from supplementary tables. Genes are given as human symbols even where the study used another organism, and not in the table's order.

Column: v1.xml-Extended_Data_Table_1-Bakers_yeast
Genes (13): SNRPA1, MAGOH, SNRPD2, SNRPD1, EFTUD2, SNRNP200, PPWD1, PRPF8, FAM32A, CACTIN, SRRM2, SLU7, EIF4A3

Column: v1.xml-Extended_Data_Table_1-Unnamed_5
Genes (16): BCAS2, PLRG1, PPIL1, CRNKL1, BUD31, ISY1, DHX15, CWF19L1, SYF2, SNW1, RBM22, CDC5L, CDC40, PRPF19, AQR, CWC15
